Paper: PMC7991630
Gene lists read by software from the paper's tables and supplementary files (Rummagene). Names were converted to human gene symbols, whatever the organism studied; row order is not kept.

Column: 41598_2021_Article_85893.nxml--Gene; 41598_2021_85893_MOESM1_ESM.docx-2-Gene
Caption: Of the **1**  Summary of the 33 variants detected in 22 genes in 14 cases of otherwise unexplained intrauterine fetal demiseAKAP9ANK2c.11459G > Ac.9520A > GDSG2c.880A > GDSPILKc.684 T > GJPH2KCNE1LAMA2c.3778G > AMYH7c.2224G > AMYO6MYOM1c.5045dupAMYPNNDUFV2NEBLOBSCNc.4393G > Ac.7457 T > Cc.9545C > TPRKAG2RBM20SCN10ASCNN1Ac.1618G > ATBX5TNNT2TRPM4
Genes (22): AKAP9, ANK2, DSG2, DSP, ILK, JPH2, KCNE1, LAMA2, MYH7, MYO6, MYOM1, MYPN, NDUFV2, NEBL, OBSCN, PRKAG2, RBM20, SCN10A, SCNN1A, TBX5, TNNT2, TRPM4
